Paper: PMC6492564
Gene lists read by software from the paper's tables and supplementary files (Rummagene). Names were converted to human gene symbols, whatever the organism studied; row order is not kept.

Column: fcell-07-00060.nxml--MMP_LOX
Caption: the correlation between 13 MMPs and patient prognosis status in nine human cancers in **Table 2**  Correlations between MMP/LOX expression and the 5-year survival rates of cancer patients∗∗MMP1MMP3MMP7MMP9MMP10MMP11MMP12MMP14MMP15MMP19MMP24MMP25MMP28LOXLOXL1LOXL2LOXL3LOXL4
Genes (18): MMP28 MMP1 MMP12 MMP25 MMP3 MMP19 LOX MMP24 LOXL2 MMP10 LOXL3 MMP15 LOXL1 MMP7 LOXL4 MMP9 MMP14 MMP11
